Paper: PMC9196334 (part 3 of 4)
Gene lists read by software from the paper's tables and supplementary files (Rummagene). Names were converted to human gene symbols, whatever the organism studied; row order is not kept.

Column: Table_1.xlsx-Table_S6-Unnamed_8
Caption: data mainly included age, gender, tumor stage, and overall survival time, as shown in **Supplementary Tables S1 and S2**  Click here for additional data file
Genes (78): AGPAT5, ALDH3A2, ASAH1, ATP6V1B2, BNIP3L, C1QBP, CCDC25, CDCA2, CENPV, CHMP7, CNOT7, COPS3, CYP2C18, DCTN6, DMTN, DOCK5, ELP3, ENTPD4, ERI1, ESCO2, EXTL3, FAM169A, FBXO16, FBXO25, FDFT1, FHIP2B, FHL2, FOXA1, FZD3, GSR, GTF2E2, HSPA4L, INTS10, KBTBD11, KCTD9, KIF13B, LEPROTL1, LIAT1, LONRF1, MAK16, MDM2, MED31, MFHAS1, MIS12, MTUS1, NAT1, NEIL2, NUDT18, PBK, PCM1, PINX1, PPP2CB, PPP2R2A, PSD3, PTK2B, R3HCC1, REEP4, RPL22L1, RPS27L, SARAF, SH2D4A, SLC25A37, SLC39A14, SPATA18, TMEM256, TNFRSF10A, TNFRSF10B, TNFRSF10C, TNFRSF10D, TNKS, TRIM16, TTC19, UBXN8, VPS37A, WRN, YWHAE, ZDHHC2, ZNF232

Column: Table_1.xlsx-Table_S6-Unnamed_9
Caption: data mainly included age, gender, tumor stage, and overall survival time, as shown in **Supplementary Tables S1 and S2**  Click here for additional data file
Genes (68): ACKR4, APOL6, ASPHD2, BST2, CARD16, CASP1, CASP10, CMPK2, DDX60, DDX60L, DHX58, DPP4, DTX3L, EPSTI1, FBXO6, HERC6, HLA-A, HLA-B, HLA-C, HLA-E, HLA-F, HLA-G, HPSE, HSD3B7, IFI27, IFI35, IFI44, IFI44L, IFI6, IFIH1, IFIT1, IFIT2, IFIT3, IFIT5, IRF7, IRF9, ISG15, LGALS9, MX1, MX2, MYEOV, OAS1, OAS2, OAS3, OASL, PARP12, PARP14, PARP9, PLAAT2, PML, PSMB10, PSME1, REC8, RIGI, RNF19B, RNF213, RSAD2, RTP4, SAMD9, SAMD9L, SLC9A1, SP100, SP140L, TAPBP, TMPRSS3, TNFSF10, USP18, XAF1

Column: Table_1.xlsx-Table_S6-Unnamed_10
Caption: data mainly included age, gender, tumor stage, and overall survival time, as shown in **Supplementary Tables S1 and S2**  Click here for additional data file
Genes (139): AIFM1, ALDH1B1, AMER1, AMMECR1, AMOT, APOO, APOOL, ARHGEF9, ARMCX3, ARSD, ASB9, ATP11C, ATP6AP2, ATP7A, ATRX, BRCC3, BRWD3, C1GALT1C1, CASK, CETN2, CHM, CLCN5, CTPS2, CUL4B, DIAPH2, DYNLT3, EIF1AX, EIF2S3, ELF4, ENOX2, FAAH2, FAM199X, FMR1, FOXO4, FUNDC1, GK, GLA, GNL3L, GPC4, GPRASP3, HTATSF1, IGBP1, IL2RG, IZUMO2, JADE3, KDM5C, KLHL15, KRABD4, LAMP2, LAS1L, MAGT1, MBTPS2, MED12, MED14, MID1, MMGT1, MORF4L2, MOSPD1, MOSPD2, MTM1, NKRF, NSDHL, NUP62CL, NXT2, OCRL, OPHN1, PABIR2, PANK1, PBDC1, PCTP, PDK3, PGK1, PGRMC1, PHF6, PHKA1, PHKA2, PHYH, PIGA, PIR, PLAC1, POF1B, POLA1, PRDX4, PRLR, PRPS2, RADX, RAP2C, RBM3, RBM41, REPS2, RLIM, RNF113A, RNF128, RP2, RPGR, RPL36A, RPS6KA3, RRAGB, SCML1, SCML2, SLC25A43, SMKR1, SMS, SPIN4, STAG2, STEEP1, SYAP1, TAB3, TAF1, TAF9B, TBC1D8B, TCEAL1, THAP10, THOC2, TIMM8A, TMEM192, TMSB4X, TSR2, TXLNG, UPF3B, UPRT, USP27X, USP9X, UTP14A, VAMP7, VBP1, VMA21, XIAP, XK, YIPF6, ZBED1, ZBTB33, ZDHHC9, ZNF182, ZNF280B, ZNF280C, ZNF75D, ZXDA, ZXDB

Column: Table_1.xlsx-Table_S6-Unnamed_11
Caption: data mainly included age, gender, tumor stage, and overall survival time, as shown in **Supplementary Tables S1 and S2**  Click here for additional data file
Genes (222): ABCC4, ABHD13, ABRACL, AKAP11, AKR1C3, ALG5, ANKRD10, ANKRD49, ARGLU1, ARHGEF5, ATG9B, ATP11A, ATP7B, AVL9, BIVM, BLVRB, BORA, BRCA2, C19orf18, CCDC122, CDC42EP2, CDCA7, CDK8, CFDP1, CHAMP1, CKAP2, CLDN1, CLN5, CLYBL, COG3, COG6, COMMD6, CPAP, CRYBA2, CRYL1, CTXN1, CUL4A, CYB5B, CYP4F3, DCUN1D2, DEPDC7, DGKH, DHRS12, DIAPH3, DIS3, DNAJC15, DNAJC3, DOCK9, DUOX1, EBPL, EDAR, EDN2, EFNB2, ELF1, ERCC5, ESD, EXOSC8, FBXL3, FNDC3A, FREM1, GPALPP1, GPR180, GPSM2, GRTP1, GTF2F2, GTF3A, HMGB1, HOXA1, HOXA2, HOXA3, HSPH1, ICA1, IFT88, IL17D, IMMP2L, INPP5D, IPO5, IQCB1, IRS2, KBTBD6, KBTBD7, KCNH8, KLF5, KLK11, KPNA3, KRT40, LACC1, LAMP1, LDHD, LHFPL3, LIG4, LMO7, LNX2, LRCH1, LRP11, LRRC73, LY6D, LY75, MACC1, MBNL2, MCOLN2, MED4, MEST, MICU2, MIPEP, MPHOSPH8, MPZL3, MRPS31, MTIF3, MTMR6, MTRF1, MZT1, N4BP2L1, N4BP2L2, NAA16, NDFIP2, NEBL, NEK3, NEK5, NFE2L3, NHLRC3, NUDT15, NUDT7, NUFIP1, OBI1, OCEL1, PAN3, PARD6B, PARP4, PCID2, PDS5B, PERP, PFKP, PHF11, PIBF1, PLA2R1, POLR1D, POMP, PROSER1, PSCA, PYROXD2, RAB3A, RAP2A, RB1, RBM26, RCBTB1, RFC3, RFXAP, RLN2, RNASEH2B, RNF207, RNF6, SAP18, SDHA, SEMA4B, SETDB2, SH3TC2, SH3YL1, SKA3, SLC25A15, SLC2A12, SLC44A5, SLC46A3, SLC6A8, SLC7A1, SMPX, SNTB1, SOWAHC, SPATA13, SPRY2, SPRYD7, STARD3NL, SUCLA2, SUGT1, SUPT20H, SYCE3, TBC1D4, TEX30, TFDP1, TGDS, TM9SF2, TMC7, TMEM117, TMEM170B, TMEM243, TMEM38B, TMTC4, TP53I3, TPP2, TRIM24, TSC22D1, TTC32, TUBGCP3, UBL3, UCHL3, UFM1, UGGT2, UPF3A, USP12, USPL1, VANGL2, VPS36, VWA8, WBP4, XPO4, ZBTB18, ZC3H13, ZDHHC20, ZMYM2, ZMYM5, ZNF12, ZNF141, ZNF43, ZNF439, ZNF470, ZNF488, ZNF530, ZNF558, ZNF606, ZNF681, ZNF736, ZNF813

Column: Table_1.xlsx-Table_S6-Unnamed_12
Caption: data mainly included age, gender, tumor stage, and overall survival time, as shown in **Supplementary Tables S1 and S2**  Click here for additional data file
Genes (431): ABCA2, ABCA7, ABR, ACAP3, ACOT7, ACTN4, ADAM15, ADAMTSL5, ADAT3, ADM5, AGPAT2, ALDH16A1, ALDOA, ALDOC, ALKBH7, ALYREF, ANAPC11, ANO8, ANTKMT, APRT, ARHGDIA, ARHGEF10L, ARRDC1, ATAD3A, ATAD3B, ATP13A2, ATP6V0B, AURKAIP1, B9D1, BAX, BBLN, BCL2L12, BOLA1, BRF2, BSG, BTBD2, C1orf122, CAMSAP3, CAPN15, CARD10, CBR1, CCDC124, CCDC167, CCDC22, CCDC85B, CD320, CDC42BPG, CDC42EP1, CDH24, CDH3, CDK2AP2, CDT1, CENPM, CEP131, CHAC1, CHCHD5, CHTF18, CISD3, CLIP2, CLPP, CLUH, COMTD1, CORO1B, COX5B, CPLX1, CPTP, CRB3, CRELD2, CYBA, DAB2IP, DCXR, DDX39A, DDX54, DGKQ, DHCR7, DHRS13, DNPH1, DOHH, DOLPP1, DOT1L, DPCD, DPM3, DPP7, DUS1L, DUS3L, DVL1, DYNC2I2, ECI1, ECSIT, EEF2, EIF4EBP1, EIF5A, ELMO3, EMC6, EMC9, ENDOG, EPHA2, EPHB4, EPN1, EPS8L1, EPS8L2, ETFB, EXOSC5, F12, FAM174C, FAM222A, FASN, FBL, FBLL1, FBXL14, FBXL15, FBXL19, FBXW5, FBXW9, FCHO1, FDXR, FKBP2, FKBP8, FLYWCH2, G6PD, GADD45GIP1, GAL3ST2, GALK1, GAPDH, GLTPD2, GNA11, GNB1L, GNB2, GPX1, GPX4, GUK1, H1-10, H2AX, HACL2, HEXD, HIP1R, HMBS, HMGA1, HRAS, HSD17B8, HSPBP1, HYAL3, IDH2, IFRD2, IGSF8, IMPDH1, INF2, INTS1, IRF2BP1, ITGA3, ITGB4, ITPKA, JOSD2, JUND, KCNJ11, KLC2, KLHL17, KPTN, KRT18, KRT19, KRT8, LENG9, LGALS3BP, LIPE, LONP1, LPAR5, LRFN3, LRFN4, LRP3, LRP5, LRRC45, LSM7, LSR, LSS, MAD2L2, MAP1S, MAZ, MBD3, MCM5, MCM7, MED16, MEX3D, MFSD12, MIB2, MICALL2, MICOS13, MID1IP1, MIF, MISP, MLST8, MMP15, MPG, MRM1, MRPL12, MRPL23, MRPL4, MRPL41, MRPL54, MRPL55, MRPS12, MRPS2, MRPS34, MSRB1, MTFP1, MVD, MVP, MYBBP1A, MZT2B, NAA38, NACC1, NCLN, NDUFA13, NDUFA3, NDUFB7, NDUFS6, NDUFS7, NHERF1, NHSL3, NICOL1, NMB, NME3, NMRAL1, NOC4L, NOSIP, NPDC1, NPM3, NR2F6, NSMF, NT5DC2, NT5M, NTHL1, NUBP2, NUDT1, NUDT14, NUDT16L1, ORAI1, OSGIN1, OXLD1, P4HB, PAFAH1B3, PAQR4, PARD6A, PDXK, PELP1, PEMT, PEPD, PEX39, PFKL, PGAP6, PGP, PHB1, PHLDA2, PIDD1, PIEZO1, PIM3, PITPNM1, PITX1, PKMYT1, PKN3, PKP3, PLCB3, PLCD3, PLEKHN1, PLXNB2, PMM1, PNPLA6, POLD1, POLD2, POLR2I, POLR2L, POLRMT, POMGNT2, PPP1R35, PPP4C, PRADC1, PRDX2, PRMT1, PRR12, PRR7, PSMB3, PTGES2, PUS1, PUSL1, PWWP2B, PYCR1, RAB11B, RAB36, RAB3D, RABL6, RAC3, RANGAP1, RASL11A, RASSF7, RAVER1, RCOR2, REXO1, RGS14, RHOT2, RIN1, RIPK4, RNASEH2A, RNF126, RNF208, RNPEPL1, RPP25, RPS19, RPUSD1, RRP7A, RRP9, RUVBL2, SAC3D1, SAPCD2, SBF1, SBNO2, SCAF1, SCO2, SDC1, SDF2L1, SDSL, SEMA3B, SEMA3F, SF3A2, SFN, SH3BP1, SIGIRR, SIGMAR1, SIVA1, SLC19A1, SLC1A5, SLC25A1, SLC25A10, SLC25A22, SLC25A23, SLC25A39, SLC29A2, SLC66A2, SLC75A1, SLX9, SNRNP25, SNX8, SPATA2L, SPINT1, SPNS2, SPNS3, SREBF1, SREBF2, SRM, SRMS, SSBP4, SSNA1, ST14, STEAP3, STK32C, STUB1, SURF6, SYNGR2, TBL3, TEAD4, TELO2, TFPT, TFR2, THOC6, THOP1, TICAM1, TIMM10, TIMM13, TIMM17B, TIMM8B, TINAGL1, TK1, TM7SF2, TMC6, TMEM102, TMEM129, TMEM151A, TMEM160, TMEM161A, TMEM238, TMEM259, TMUB1, TNK2, TOMM40, TP53I11, TP53I13, TP73, TPGS1, TRABD, TRAPPC5, TRIM28, TSPAN15, TSPO, TSSC4, TTLL12, TUBA4A, TUBB4B, TUBG1, UBALD1, UBE2S, UFSP1, UNC93B1, UQCRC1, UQCRQ, VPS37B, VPS51, VWA1, WDR18, WDR24, WDR4, WDR6, WDR62, WDR90, XAB2, XRCC3, YDJC, YIF1A, ZDHHC1, ZDHHC12, ZNF205, ZNF219, ZNF296, ZNF358, ZNF414, ZNF524, ZNF581, ZNF593, ZNF598, ZNF628, ZNF837, ZNF865, ZNHIT2, ZNRD2

Column: Table_1.xlsx-Table_S6-Unnamed_13
Caption: data mainly included age, gender, tumor stage, and overall survival time, as shown in **Supplementary Tables S1 and S2**  Click here for additional data file
Genes (56): ADISSP, ANKEF1, BFSP1, BTBD3, C20orf96, CDC25B, CENPB, CRLS1, CRNKL1, CSNK2A1, DDRGK1, DSTN, DTD1, ESF1, FAM110A, FASTKD5, FERMT1, GPCPD1, GZF1, IDH3B, ITPA, KIF16B, KIZ, MAVS, MCM8, MGME1, MKKS, MRPS26, NAA20, PCED1A, PCNA, PET117, PLCB1, POLR3F, PTPRA, RALGAPA2, RBBP9, RBCK1, RRBP1, SEC23B, SLC52A3, SLX4IP, SMOX, SNRPB, SNRPB2, SNX5, SOX12, SRXN1, STK35, TASP1, TMEM230, TMEM74B, TMX4, TRIB3, TRMT6, XRN2

Column: Table_1.xlsx-Table_S6-Unnamed_14
Caption: data mainly included age, gender, tumor stage, and overall survival time, as shown in **Supplementary Tables S1 and S2**  Click here for additional data file
Genes (154): ACADVL, ALOX15, ANKRD46, ARFGEF1, ARMC1, ATP6V1C1, AZIN1, BPNT2, C2orf76, C8orf76, CA3, CDKN1A, CFAP20DC, CFAP263, CHCHD7, CHKA, CHMP4C, CHRAC1, CNTNAP2, COX6C, CPNE3, CSPP1, CYP24A1, CYRIB, DCAF13, DECR1, DEPTOR, DNAAF11, DPY19L4, E2F5, EBAG9, EFR3A, EIF3E, EIF3H, ELF5, EMC2, EPHX4, ERICH5, ESRP1, EYA1, FAM91A1, FIBCD1, FNTA, FZD6, GAL, GGH, GOLGA7, GRB14, GRHL2, HCAR1, HNF4G, IFT46, IFT57, IMPA1, INTS8, KLHDC7A, KRT10, LACTB2, LPCAT2, LRATD2, LRRCC1, LYPLA1, LYRM1, MAL2, MAMDC4, MED30, MLF1, MRPL13, MRPL15, MRPS28, MTDH, MTERF3, MTFR1, MYBL1, NBN, NDUFB9, NIPAL2, NSMCE2, NTAQ1, NUBPL, NUDCD1, OSGIN2, OTUD6B, OXR1, PABPC1, PCMTD1, PDP1, PEX2, PHF20L1, PLAG1, PLBD1, PLEKHF2, POLB, POLR2K, PRDM13, PTDSS1, PTGES3L, RAD21, RB1CC1, RBIS, RDH10, RIPK2, RMDN1, RNF139, RNF170, RNFT1, RPL30, RPL7, RRM2B, SAMD12, SLC19A2, SLC25A32, SLC6A7, SMIM19, SNX16, SOSTDC1, SPAG1, SQLE, STAU2, STK3, SYBU, TAF2, TATDN1, TBPL1, TCEA1, TERF1, TGS1, THAP1, TMEM65, TMEM68, TOR4A, TPD52, TRAM1, TRIB1, TTPA, UBE2V2, UBE2W, UBXN2B, UQCRB, UTP23, VCPIP1, VDAC3, VILL, WWP1, YTHDF3, YWHAZ, ZBED8L, ZC2HC1A, ZFAND1, ZHX1, ZNF251, ZNF34, ZNF572, ZNF623

Column: Table_1.xlsx-Table_S6-Unnamed_15
Caption: data mainly included age, gender, tumor stage, and overall survival time, as shown in **Supplementary Tables S1 and S2**  Click here for additional data file
Genes (165): ALDH1A1, ALDH1A2, ANO7, ANXA13, AQP3, ASRGL1, ATOH1, ATP2A3, B3GNT6, B4GALNT2, BCAS1, BEST2, BRINP3, C1orf226, CA8, CACNA2D2, CANT1, CAPN5, CAPN9, CBFA2T3, CCDC60, CCL24, CCN6, CCNJL, CHRM1, CHST5, CKAP4, CLCA1, CLDN18, CPS1, CREB3L1, CREB3L4, DEFA5, DEFA6, DLL1, DMBT1, DNAJC12, DQX1, DRP2, DYRK4, ELAPOR1, ERN2, FABP2, FAM167A, FAM174B, FCGBP, FFAR4, FGL1, FOXA3, FZD9, GALNT8, GATA6, GFI1, GLRX, GMDS, GNA14, GNE, GP2, GPR37, GRIN1, GRIP2, GSTA1, HEPACAM2, HES2, HID1, HPCAL1, HPN, HSPA2, IGFALS, IGFBP2, IMPA2, INSL4, INSM1, ITLN1, KIF19, KLF4, KLHL32, KLK1, KLK12, KLK15, KLK3, L1TD1, LPCAT4, MB, MGLL, MLPH, MRAP2, MSMB, MTNR1A, MUC2, MUC4, MUC5B, NBL1, NEURL1, NHSL1, NPW, OPRD1, PCSK1, PITPNM3, POU2AF2, POU2AF3, PRSS2, PTGDR2, PTGER2, QSOX1, RAB26, RAP1GAP, RASAL1, RASD1, RASD2, REG1A, REG1B, REG3A, REG3G, REG4, RETNLB, RFX6, RHBDL2, RHBDL3, RIMS3, RORC, SACK1E, SCGB2A1, SCNN1A, SDK2, SERPINA1, SGSM3, SH3BGRL3, SHF, SHROOM3, SIPA1L2, SIX3, SLC18A1, SLC22A23, SLC27A3, SLC45A3, SLITRK6, SMAD9, SPDEF, SPINK2, SPINK4, SSTR1, ST3GAL4, ST6GALNAC1, SYNGR4, SYT13, TBC1D2, TCEA3, TFF1, TFF3, TLE1, TLN2, TMEM61, TNFRSF11B, TOX, TPH1, TPSG1, TRPA1, UGT2B4, UNC13B, VSIG1, VSIG2, WFDC2, ZBTB7C, ZG16B

Column: Table_1.xlsx-Table_S6-Unnamed_16
Caption: data mainly included age, gender, tumor stage, and overall survival time, as shown in **Supplementary Tables S1 and S2**  Click here for additional data file
Genes (755): A1CF, AAR2, ABAT, ABCA12, ABCB1, ABCC2, ABCG5, ABCG8, ABHD12, ACE2, ACOT8, ACOX2, ACP3, ACSF2, ACSL5, ACSL6, ACSS1, ACSS2, ADAM32, ADCY3, ADNP, ADRB1, ADRM1, AGMAT, AGR2, AGR3, AGT, AHCY, AIFM3, ALDH1L1, ALDH4A1, AMACR, AMT, ANG, ANKH, ANKS4B, ANO9, ANXA10, ANXA2, ANXA9, AOAH, APCDD1, APMAP, APOM, AREG, ARFGAP1, ARFGEF2, ARFRP1, ARHGAP44, ARID3A, ARL11, ARMC2, ARX, ASCL2, ASGR1, ASXL1, ATP10B, ATP6V1C2, ATP9A, AURKA, AUTS2, AXIN2, AZGP1, B3GALT5, B3GNT8, B4GALT5, BACE2, BARX2, BBS5, BCAS4, BCL11A, BCL2L1, BCL2L10, BEND7, BEX2, BIN1, BMP2, BRSK1, BRSK2, C12orf57, C19orf33, C1orf105, C1orf21, C2orf72, C3orf52, C4BPB, C8orf33, CA9, CAB39L, CABLES2, CACNA1D, CACNG4, CALB1, CAMK1D, CAMK2N1, CAMK2N2, CAMKV, CAPN13, CBFA2T2, CBLN1, CBR3, CCDC170, CCDC92, CCK, CD24, CD55, CDC50B, CDCP1, CDH1, CDH17, CDHR1, CDX2, CEACAM1, CEACAM5, CEACAM6, CEBPA, CEL, CELF3, CELSR3, CEP250, CES2, CFTR, CHDH, CHMP4B, CHN2, CHP2, CHRM3, CHST4, CISH, CKMT2, CLCN2, CLDN15, CLN3, COL9A3, COMMD7, CPLX2, CPN1, CPNE1, CPNE2, CRACD, CRIP1, CSE1L, CTNNA2, CTNNBL1, CTSA, CTSE, CTSV, CTTNBP2, CUEDC1, CXCL14, CXCL17, CXXC4, CXXC5, CYB5R2, CYFIP2, CYP27A1, CYP2B6, CYP2J2, CYP2W1, CYP39A1, CYP4F2, DACH1, DAGLA, DAPK2, DDAH2, DDB2, DDC, DDN, DDX27, DGAT2, DGKD, DHRS11, DIDO1, DLX3, DNAAF3, DNAH2, DNAJC5, DNAJC6, DNASE1, DNMT3A, DNMT3B, DNTTIP1, DPEP1, DPM1, DRD2, DSG3, DSN1, DUSP15, DUSP16, DUSP18, DUSP4, DYNLRB1, EDA, EEPD1, EFNA1, EFNA3, EFNA4, EGLN3, EIF2S2, EIF6, ELAVL2, ENDOD1, ENGASE, ENO2, ENPP3, ENTPD5, ENTPD6, EPB41L1, EPB41L4B, EPCAM, EPDR1, EPM2AIP1, ERBB3, EREG, ERGIC3, ERP27, ESPN, ETS2, ETV4, F10, F3, F7, FABP1, FAH, FAM171A1, FAM217B, FAM3B, FARP1, FBXO2, FCGRT, FGF19, FGFR4, FGGY, FHDC1, FITM2, FLVCR1, FMO4, FOXD1, FOXD2, FOXQ1, FREM2, FRMD1, FTL, FUT8, GABRP, GAD1, GALNT12, GALNT5, GALNT6, GAS2, GCNT3, GDF10, GDPD5, GGT7, GJB1, GJB5, GLOD5, GLRA2, GMPR, GNAS, GNG4, GOLM1, GPD1, GPR143, GPR153, GPR157, GPR15LG, GPR160, GRAMD1A, GRM8, GRPR, GSKIP, GSPT2, GSS, GSTZ1, GTF2IRD1, GUCY2C, GYG2, H2AJ, HABP2, HCN3, HDAC11, HDAC5, HELZ2, HENMT1, HEPH, HILPDA, HK2, HMGCS2, HNF4A, HSD17B2, HSPB3, HUNK, HYAL1, IER5, IFNLR1, IFT52, IGF2BP1, IHH, IL17RB, IL1R2, IL20RA, IL22RA1, IL34, ILDR1, INPP1, INPP5J, IQGAP2, IRX3, ISL1, ISX, ITCH, IYD, KANK1, KCNAB2, KCNJ3, KCNK1, KCNK17, KCNK5, KCNK6, KCNMB4, KCNN2, KCNQ4, KCTD1, KHDRBS3, KIF3B, KLC4, KLHL29, KLHL3, KRT15, KRT20, KRT23, L3MBTL1, LAPTM4B, LBR, LDLRAD3, LEFTY1, LEMD1, LFNG, LIME1, LIPH, LPIN3, LRATD1, LRP4, LRRC19, LRRC2, LRRC31, LRRC37A3, LRRC75A, LSM14B, LYG1, LYZ, LZTS3, MAB21L3, MACROH2A2, MANSC1, MAP1LC3A, MAP7D2, MAPRE1, MBOAT1, MCF2L, MCU, ME1, MEP1A, MEX3A, MIMS2, MLH1, MLLT6, MMP24, MMP28, MOCS3, MOGAT3, MPP1, MPV17L, MRGBP, MS4A8, MTERF1, MTG2, MTMR11, MTTP, MUC1, MUC12, MUC17, MUC20, MUC5AC, MUC6, MYB, MYC, MYO15B, MYO1A, MYO1D, MYOM3, MYRF, MYRFL, MYRIP, MYZAP, NAALADL2, NALF2, NANP, NCK2, NCOA3, NCOA6, NDRG3, NECAB3, NELFCD, NEU1, NEURL1B, NEURL2, NFATC2, NGEF, NHERF4, NKD1, NKD2, NMU, NOD2, NODAL, NOL4L, NOTUM, NOX1, NPAS2, NPEPL1, NPFFR1, NR0B2, NR1I2, NR6A1, NT5C3B, NUDT2, NXF3, NXT1, NYNRIN, OGDHL, OGFR, OIT3, ONECUT3, OSER1, OVOL1, OXGR1, PALD1, PAQR5, PAX9, PBLD, PCIF1, PCK1, PCMTD2, PDK2, PDRG1, PDZK1, PFDN4, PGAP4, PHACTR3, PHF20, PHYHIPL, PID1, PIERCE1, PIERCE2, PIGT, PIGU, PIGZ, PIPOX, PITX2, PIWIL1, PIWIL2, PIWIL4, PKLR, PLA2G12B, PLA2G3, PLA2G4A, PLA2G4F, PLAC8, PLAGL1, PLAGL2, PLCB4, PLCG1, PLEK2, PLEKHB1, PLEKHG4, PLEKHG6, PLLP, PM20D2, PMEPA1, PMFBP1, PNLIPRP2, PNPLA1, PNPLA3, POFUT1, POLR1G, POU5F1B, PPARG, PPM1N, PPP1R14C, PPP1R14D, PPP1R3D, PRAP1, PRDX5, PRKAB1, PROCR, PROSER2, PRPF6, PRR15, PRR15L, PRR5L, PRSS12, PRSS8, PSMA7, PTCH1, PTP4A3, PTPRD, PTPRH, PTPRO, PXMP4, PYGB, QPCT, QPRT, R3HDML, RAB11FIP4, RAB22A, RAB27B, RAB32, RAB40B, RAE1, RALGAPB, RALY, RASL10B, RASSF10, RBL1, RBM39, RBP1, RBP2, REEP1, RELL2, REPIN1, RGN, RIIAD1, RIPPLY3, RNASE4, RNF125, RNF157, RNF182, RNF183, RNF43, RNF44, RNLS, RPIA, RPL36AL, RPRD1B, RPS6KA6, RPS6KL1, S100A14, S100A16, S100A5, SACK1D, SALL4, SAMD10, SAMD5, SATB2, SBSPON, SCAMP5, SCIN, SCML4, SDC4, SDR16C5, SDR42E1, SEC14L4, SEMA3C, SEMA5A, SEMG1, SEPHS2, SERINC3, SERP2, SERPINA10, SERPINA6, SERPINA7, SERPINB1, SERPINB5, SERPINB6, SERPINF2, SESN1, SGK2, SGPP2, SHISA9, SHROOM2, SHROOM4, SIAE, SIDT1, SLC13A2, SLC13A3, SLC15A1, SLC17A9, SLC19A3, SLC1A1, SLC1A7, SLC22A11, SLC22A3, SLC23A1, SLC25A20, SLC26A9, SLC28A3, SLC2A4RG, SLC2A8, SLC30A2, SLC35A1, SLC35D3, SLC38A3, SLC38A4, SLC39A11, SLC39A2, SLC39A5, SLC3A1, SLC50A1, SLC5A6, SLC5A9, SLC6A14, SLC6A4, SLC6A6, SLC7A4, SLC9A3, SLC9A8, SLCO1B3, SLCO4A1, SMAP1, SMCO4, SMIM24, SMTNL2, SNX21, SOCS7, SOWAHA, SP6, SPACA3, SPAG4, SPATA2, SPATA25, SPHK2, SPIN3, SPINK1, SPIRE2, SPMIP10, SPMIP5, SPRR1A, SPRR1B, SPRR3, SPTSSB, SRCIN1, SRD5A3, SRI, SRPX2, SS18L1, SSUH2, ST6GAL1, ST6GALNAC2, STAU1, STK4, STX16, STYK1, SULT1B1, SULT2A1, SUSD3, SYK, SYN3, SYNE4, SYT7, SYTL1, TAF4, TBC1D16, TC2N, TCF7, TCFL5, TCN1, TDRKH, TFAP2A, TFCP2L1, TFF2, TG, TGFBI, TGIF2, THNSL2, THRA, TINAG, TLDC2, TLE2, TLE6, TM4SF4, TM9SF4, TMEM139, TMEM150B, TMEM176A, TMEM176B, TMEM252, TMEM63A, TMEM63C, TMEM92, TMEM98, TNFRSF11A, TNFSF9, TNMD, TNNC2, TNNT1, TOMM34, TOP1, TOX3, TP53RK, TPD52L2, TPX2, TRABD2A, TRIM54, TRIM7, TRIM72, TRNP1, TSPAN1, TSPAN13, TSPAN33, TSPAN6, TSPEAR, TSPO2, TSSK6, TTC29, TTI1, TTPAL, TUFT1, TYW2, UBE2C, UCKL1, UGT2A3, ULBP2, UMODL1, UNC5CL, VAPB, VAV2, VAV3, VDR, VIL1, VIPR1, VNN1, WDR77, WFDC3, WIF1, WNK4, WNT11, WWOX, XKRX, XPNPEP2, YWHAB, ZC4H2, ZFP3, ZFTA, ZGPAT, ZHX3, ZIC2, ZIC5, ZMYND8, ZNF217, ZNF503, ZNF783, ZNF830, ZSWIM3, ZSWIM5

Column: Table_1.xlsx-Table_S8-Table_S8_The_resluts_of_univariate_cox_regression_of_hypoxia_related_genes_in_meta_cohort
Caption: data mainly included age, gender, tumor stage, and overall survival time, as shown in **Supplementary Tables S1 and S2**  Click here for additional data file
Genes (341): ACTA2, ADAM12, ADAMTS1, ADAMTS12, ADAMTSL4, ADIPOQ, AGRN, AKAP12, ALPK3, AMOTL1, ANGPTL1, ANO1, ANTXR1, AOC3, APBB1, ARMCX1, ARSL, ASAP1, ATP2B4, ATP6V1B1, BCHE, BEX1, BEX4, BGN, BHLHE40, BHMT2, BICD1, BMP5, BNC2, BOC, BTBD19, C14orf132, C5orf46, C7, C8orf88, CACNA2D1, CALB2, CALD1, CAP2, CARD14, CAV1, CBX7, CCBE1, CCDC80, CCL28, CCN4, CD1A, CD36, CDH11, CDKN2A, CDKN2B, CDO1, CDR2L, CFL2, CHRDL1, CHST1, CHSY3, CILP, CILP2, CLDN11, CLEC11A, CLIP4, CLMP, CLU, CNN1, CNRIP1, COL10A1, COL11A1, COL12A1, COL1A1, COL1A2, COL3A1, COL4A1, COL5A1, COL5A2, COL5A3, COL8A1, COL9A2, COLEC12, COMP, CORO2B, COX7A1, CREG2, CRYAB, CTHRC1, CXCL12, CXCL2, CXCL5, CYBRD1, CYP4F12, CYS1, DCN, DDIT4, DDR2, DMPK, DNAAF9, DNER, DPT, DTNA, DUSP10, DUSP14, EBF1, EDNRA, EFEMP1, ELFN1, EML1, EMP1, ENOX1, EPHB2, EPHX2, EPYC, ESM1, ETV5, F2RL2, FABP4, FAM3D, FAP, FBLN1, FBLN2, FBXL7, FERMT2, FGF2, FGF9, FILIP1, FJX1, FKBP10, FLNA, FNDC1, FOXC1, FSCN1, FSTL3, FXYD6, GALNT15, GAP43, GJB6, GLI3, GNAI1, GNAL, GPA33, GPM6A, GPM6B, GPR176, GPR27, GPRASP1, GPX3, GRB10, GRP, HEYL, HMCN2, HOXC6, HS3ST3A1, HSD17B6, HSPB8, HTRA3, IGFBP3, IGFL1, IGFL2, IL17A, IL6, INHBA, INHBB, IRAG1, ISM1, ITGA11, ITGA7, ITGBL1, JAM2, JAM3, JAZF1, KIAA1549L, KIF26B, KLF9, KLK10, KRT6A, KRT80, LEF1, LGALS4, LIF, LMCD1, LMOD1, LOX, LOXL1, LRCH2, LRRN2, LTBP2, MAB21L2, MAOB, MAP4K4, MATN3, MEF2C, MEGF6, MEIS1, MEIS2, MFAP2, MFAP5, MGP, MMP11, MMP14, MPDZ, MRGPRF, MSRB3, MYL6B, MYL9, MYLK, NAP1L3, NAT2, NBEA, NDN, NDRG2, NEXN, NIBAN1, NKX3-2, NNMT, NOTCH3, NOX4, NPM2, NPTX1, NR3C1, NRIP3, NSG1, OLFM2, OLFML2B, OLR1, OR51E2, OSBPL1A, OSR1, OVGP1, OXTR, P4HA3, PALLD, PAQR8, PCDH17, PCDH7, PCDHB14, PCOLCE2, PCSK5, PDE10A, PDE1A, PDGFRB, PDLIM3, PHYHD1, PI15, PLA2G5, PLAAT3, PLAAT5, PLIN1, PLK2, PLN, PLS3, PODXL, POGLUT2, POPDC2, POPDC3, POSTN, PRELP, PRICKLE2, PRRX1, PTGIS, PTX3, PXMP2, RAB6B, RBPMS2, RCN3, RECK, RGS16, RGS2, RNF150, ROR1, RSPO3, RTN1, S100A2, SCG2, SCUBE2, SELENBP1, SERPINB2, SERPINE1, SERPINH1, SFRP4, SFTA2, SFXN3, SGCE, SH3PXD2B, SIX4, SLC20A1, SLC2A3, SLC2A4, SLC39A6, SLC44A4, SLC9B2, SLIT2, SMIM10, SNAI1, SNAP25, SPARC, SPARCL1, SPHK1, SPOCD1, SPON1, SPP1, SRPX, SSPN, ST6GALNAC5, STC1, STC2, STON1, SULF1, SVIL, SYNC, SYNDIG1, SYNE1, TAFA5, TAGLN, TCEAL2, TCEAL7, TFAP2C, TGFB1I1, THBS2, THBS4, THY1, TIMP1, TMEM200B, TMEM54, TMTC1, TNFAIP6, TNFSF4, TNS1, TPM2, TSC22D3, TSHZ3, TSPAN2, TSPYL5, TST, TTC22, TTC28, TTC9, TWIST1, UCHL1, VAMP2, VCAN, VIP, XDH

Column: Table_1.xlsx-Table_S9-Table_S9_The_coefficient_of_9_genes_with_hypoxia_response_gene_signature
Caption: data mainly included age, gender, tumor stage, and overall survival time, as shown in **Supplementary Tables S1 and S2**  Click here for additional data file
Genes (9): ANO1, ATP6V1B1, CD1A, HMCN2, HOXC6, OLFM2, SLC2A4, STC2, VIP

Column: Table_1.xlsx-Table_S13-Unnamed_1
Caption: data mainly included age, gender, tumor stage, and overall survival time, as shown in **Supplementary Tables S1 and S2**  Click here for additional data file
Genes (28): B2M, BACH2, BTLA, CCL16, CCL17, CCL5, CD1A, CD2, CD4, CD40, CD83, CD8A, CLEC4C, CMA1, CXCL10, DDX4, EVI2B, GPR146, HLA-E, IDO1, IFNG, IL12RB2, ITM2C, KLRC1, PDCD1, PMCH, PRF1, VSIR

Column: Table_1.xlsx-Table_S13-Unnamed_2
Caption: data mainly included age, gender, tumor stage, and overall survival time, as shown in **Supplementary Tables S1 and S2**  Click here for additional data file
Genes (26): BANK1, CCL22, CD19, CD1E, CD226, CD274, CD38, CD58, CD68, CXCL13, CXCR3, GZMA, HLA-A, HSD17B11, IFIT1, KLRF1, LAG3, LAIR2, LAMP3, MS4A2, PLAT, SELP, TBX21, TMPRSS6, TPO, VSIR

Column: Table_1.xlsx-Table_S13-Unnamed_3
Caption: data mainly included age, gender, tumor stage, and overall survival time, as shown in **Supplementary Tables S1 and S2**  Click here for additional data file
Genes (23): AHR, BLK, CCL1, CCND1, CD160, CD209, CD27, CD70, CD8B, CLEC5A, CTLA4, CTSC, CXCR5, GZMB, HLA-C, IFIT2, KDM6B, LGALS9, SMAD2, TAP1, TGFBR2, THEMIS2, TPSAB1

Column: Table_1.xlsx-Table_S13-Unnamed_4
Caption: data mainly included age, gender, tumor stage, and overall survival time, as shown in **Supplementary Tables S1 and S2**  Click here for additional data file
Genes (18): BTLA, CCL13, CD244, CD28, CXCL10, CXCL2, CXCR6, CYBB, GLYR1, ICOSLG, IFIT3, IL3RA, LAPTM4B, LGMN, MEGF9, PDCD1LG2, STAT4, TNFRSF9

Column: Table_1.xlsx-Table_S13-Unnamed_5
Caption: data mainly included age, gender, tumor stage, and overall survival time, as shown in **Supplementary Tables S1 and S2**  Click here for additional data file
Genes (16): CCL14, CD274, CD38, CD40LG, CD79A, CXCL13, FUCA1, GATA3, HLA-DQB1, ICOS, IRF7, MNDA, NECTIN3, PLAUR, SLAMF1, TFRC

Column: Table_1.xlsx-Table_S13-Unnamed_6
Caption: data mainly included age, gender, tumor stage, and overall survival time, as shown in **Supplementary Tables S1 and S2**  Click here for additional data file
Genes (17): AIM2, CD79B, CD80, CTLA4, CXCL9, F5, GPNMB, HLA-DQB2, ICOS, IL12RB2, IL26, IRF8, ISG20, NLRP12, RNF145, TGFBR3, TNFSF14

Column: Table_1.xlsx-Table_S13-Unnamed_7
Caption: data mainly included age, gender, tumor stage, and overall survival time, as shown in **Supplementary Tables S1 and S2**  Click here for additional data file
Genes (16): FCRL1, GNLY, HAVCR2, HLA-DQA2, HS3ST2, IL11RA, LILRA4, LTA, MMP7, MX1, NETO2, PADI4, PDCD1LG2, SLAMF1, TIGIT, TNFSF15

Column: Table_1.xlsx-Table_S13-Unnamed_8
Caption: data mainly included age, gender, tumor stage, and overall survival time, as shown in **Supplementary Tables S1 and S2**  Click here for additional data file
Genes (16): ADAT2, CCL11, CSF2, FCRL3, GZMB, HLA-DQA1, ICAM1, KLRD1, LAG3, LGMN, MX2, PHEX, SELL, TIGIT, TNFRSF18, TNFSF18

Column: Table_1.xlsx-Table_S13-Unnamed_9
Caption: data mainly included age, gender, tumor stage, and overall survival time, as shown in **Supplementary Tables S1 and S2**  Click here for additional data file
Genes (15): CD70, CHST2, HLA-A, HVCN1, IFNG, IL4I1, IRF4, LAIR1, MMP9, MX2, PLD4, RSAD2, TNFRSF25, TNFSF4, TRANK1

Column: Table_1.xlsx-Table_S13-Unnamed_10
Caption: data mainly included age, gender, tumor stage, and overall survival time, as shown in **Supplementary Tables S1 and S2**  Click here for additional data file
Genes (14): CTLA4, CXCL9, HLA-DMA, IL12A, IL33, PRKCQ, PTCRA, RALGPS2, TIGIT, TM4SF19, TNFRSF4, TNFSF10, TNFSF8, TNFSF9

Column: Table_1.xlsx-Table_S13-Unnamed_11
Caption: data mainly included age, gender, tumor stage, and overall survival time, as shown in **Supplementary Tables S1 and S2**  Click here for additional data file
Genes (9): ANXA1, CXCL12, FCRL5, HLA-DOB, ICOSLG, IL12B, NFE2L3, TNFRSF8, TNFSF9

Column: Table_1.xlsx-Table_S13-Unnamed_12
Caption: data mainly included age, gender, tumor stage, and overall survival time, as shown in **Supplementary Tables S1 and S2**  Click here for additional data file
Genes (8): CXCL10, HLA-DRB1, IRF1, KIR3DL1, LIMA1, SIRPG, TLR2, TNFRSF9

Column: Table_1.xlsx-Table_S13-Unnamed_13
Caption: data mainly included age, gender, tumor stage, and overall survival time, as shown in **Supplementary Tables S1 and S2**  Click here for additional data file
Genes (8): BMPER, CD86, HFE, IL1R2, LPXN, PLA2G2D, PRF1, TNFSF14

Column: Table_1.xlsx-Table_S13-Unnamed_14
Caption: data mainly included age, gender, tumor stage, and overall survival time, as shown in **Supplementary Tables S1 and S2**  Click here for additional data file
Genes (7): BMP8A, HLA-B, ICOS, IL2RG, ITGA2, PDCD1, STAT1

Column: Table_1.xlsx-Table_S13-Unnamed_15
Caption: data mainly included age, gender, tumor stage, and overall survival time, as shown in **Supplementary Tables S1 and S2**  Click here for additional data file
Genes (7): CCL5, CXCL11, HLA-DRB5, HSDL2, LAIR1, MX1, TBX21

Column: Table_1.xlsx-Table_S13-Unnamed_16
Caption: data mainly included age, gender, tumor stage, and overall survival time, as shown in **Supplementary Tables S1 and S2**  Click here for additional data file
Genes (6): HLA-DOA, HMOX1, HTATIP2, IL21R, LCK, TNFRSF8

Column: Table_1.xlsx-Table_S13-Unnamed_17
Caption: data mainly included age, gender, tumor stage, and overall survival time, as shown in **Supplementary Tables S1 and S2**  Click here for additional data file
Genes (6): CD276, FKBP1A, HLA-DPB1, IL17B, TNFSF15, TRAF3IP3

Column: Table_1.xlsx-Table_S13-Unnamed_18
Caption: data mainly included age, gender, tumor stage, and overall survival time, as shown in **Supplementary Tables S1 and S2**  Click here for additional data file
Genes (6): CD86, HLA-DRA, TIGIT, TIRAP, TNFRSF14, TNFRSF9

Column: Table_1.xlsx-Table_S13-Unnamed_19
Caption: data mainly included age, gender, tumor stage, and overall survival time, as shown in **Supplementary Tables S1 and S2**  Click here for additional data file
Genes (5): CCR8, IDO2, IL33, ILF2, MAL

Column: Table_1.xlsx-Table_S13-Unnamed_20
Caption: data mainly included age, gender, tumor stage, and overall survival time, as shown in **Supplementary Tables S1 and S2**  Click here for additional data file
Genes (5): CD276, CX3CR1, LILRB1, LTA, PTGES
